Paper: PMC13714592
Gene lists read by software from the paper's tables and supplementary files (Rummagene). Names were converted to human gene symbols, whatever the organism studied; row order is not kept.

Column: PBI-9999-0-s002.xlsx-Table_S3-Unnamed_4; PBI-24-6285-s002.xlsx-Table_S3-Unnamed_4
Genes (10): C12orf57, C2, C3, C4A, C5, C6, C7, C9, PLAC8, SUPT20H
